Paper: PMC13787008
Source: Rummagene, which extracts columns of genes from supplementary tables. Genes are given as human symbols even where the study used another organism, and not in the table's order.

Column: v1.xml-Table_3-Gene
Genes (10): BTLA PLEKHA4 PDE4A MSLN ZNF584 KNSTRN FSIP1 CPVL DHDH HOXA7

Column: v1.xml-Table_4-Related_gene
Genes (8): DNAH3 TCF21 SARDH ZNF584 ALOX15B ZDHHC3 TLR2 TJP3
